Paper: PMC10868337
Gene lists read by software from the paper's tables and supplementary files (Rummagene). Names were converted to human gene symbols, whatever the organism studied; row order is not kept.

Column: btae048_supplementary_data.docx-9-Protein_Gene_symbol
Genes (22): SCN11A, ADK, ADORA3, HTR2C, CASP6, CTSL, FFAR1, CTSE, FLT4, ADORA1, JAK2, PRKAG2, TNF, PDE4B, MPO, PRKAG1, HTR2A, HINT1, HTR2B, JAK3, FLT3, PRKAG3

Column: btae048_supplementary_data.docx-9-Protein_Gene_symbol_1
Genes (22): PPARD, PRKAB1, ADORA2B, TYK2, GPR83, PRKAA2, APRT, ADCY1, ADORA2A, FBP1, MS4A1, P2RY2, PPARA, AMPD1, ADAM9, MS4A2, CREB1, IL1B, PRKAA1, CSF1R, SRC, ACSS2

Column: btae048_supplementary_data.docx-9-Protein_Gene_symbol_2
Genes (22): JAK1, HGF, UGT1A1, MAP2K2, PRKAB2, BRD3, DRD1, ACSL1, MAP3K1, PDE4D, BRD2, MAP2K1, EIF2AK3, CTSD, CYP1A2, BRD4, IL6, VDR, CYP24A1, PGA5, IL18, HTR1B

Column: btae048_supplementary_data.docx-10-Protein_Gene_symbol
Genes (25): ITK, RARG, UGT1A1, HDAC10, RAC3, SLK, ADRA2C, ORM2, CYSLTR2, ADRA1D, CYSLTR1, ADRA1B, ADORA3, KCNH2, FLT3, TOP2A, RIPK2, RET, TOP2B, ORM1, CASP3, JAK3, RIPK3, NCOA3, ADRA1A

Column: btae048_supplementary_data.docx-10-Protein_Gene_symbol_1
Genes (26): ERBB2, PTGS1, GSTT1, FYN, GSTP1, HDAC6, EGFR, MAPK1, CYP2E1, ABL2, RXRA, LTB4R, BTK, NOP9, SRC, RARA, ABL1, BLK, RARB, MT-CO3, PTGS2, TXK, NR1I2, MT-CO1, MT-CO2, ERBB4

Column: btae048_supplementary_data.docx-10-Protein_Gene_symbol_2
Genes (24): TEC, HCK, NR1H4, MAP2K5, FGR, FGFR2, LYN, ADRA2B, LCK, TDP1, FRK, GP6, ALB, LTB4R2, PRXL2A, DRD2, CSK, CYP1A2, PTK6, BMX, ADRA2A, MAPK14, YES1, CCK
